Paper: PMC7243736
Source: Rummagene, which extracts columns of genes from supplementary tables. Genes are given as human symbols even where the study used another organism, and not in the table's order.

Column: fvets-07-00231.nxml--Target
Caption: of cDNA (1:50) for real-time polymerase chain reaction (PCR). Primer sequences are shown in **Table 1**  Primer sequences of the target genesSREBP1SREBP2HMGCRLDL-RLXRFXRCYP7a1CYP27a1GAPDH
Genes (5): GAPDH, HMGCR, SREBF1, SREBF2, NR1H4
